Paper: PMC12335816 (part 5 of 13)
Source: Rummagene, which extracts columns of genes from supplementary tables. Genes are given as human symbols even where the study used another organism, and not in the table's order.

Column: NIHMS2099510-supplement-3.xlsx-DLAM_gene_sets-Unnamed_61
Genes (703): SIGLEC9, GLIPR2, NCF2, ABCC3, TRPS1, MICU1, S100A10, ERICH1, TANK, PADI4, BCL11A, GABBR1, DSTN, STK38, XRCC4, MAPK1, TLE5, PKP4, DENND10, PTP4A2, ARHGAP30, CLEC12A, SRP14, PTPN22, CD1D, SRPK2, SERF2, EEF1A1, S100Z, RPL28, GIMAP8, TRAF3, NUP210, HIVEP1, TCF7L2, ANKRD13D, IQGAP2, HBA2, PITPNC1, ANXA2, FYN, PPM1F, RNF220, ICAM2, VMP1, BLVRA, ARAP1, OSCAR, LGALS3, TBC1D2, SYNE1, RASSF5, PRKCE, MNDA, TRIM25, SDCBP, SRGN, FOXN2, FAM117B, MGAT1, PPP1R16B, EEF2, AGTPBP1, ESYT2, TNFRSF14, GBP1, SIPA1L1, ABHD5, ENO1, HIP1, S100A4, CAPNS1, MX2, SMG7, RNF24, SULT1A1, ELOB, MT2A, ANTXR2, RILPL2, PSMA4, EFR3A, TTC39C, TSHZ3, ZCCHC7, SLC16A7, BST1, MYH9, CERT1, RAB3D, JUND, RPS21, KLF2, TSPAN32, BCR, KMO, GCH1, TPM3, TNFRSF1B, TNFRSF8, SPN, TACC3, PSEN1, RELB, PTK2B, UBA52, CYTIP, DDX60L, ARHGEF1, MLLT3, HSH2D, CALM1, UNC13D, MYL6, ANPEP, GRK3, CD300LF, LIMD2, CYB5R4, UBB, EIF3A, ATP11A, SEL1L3, CLU, PLCB1, WARS1, TECPR1, EXT1, SESTD1, OGDH, CTDSP1, NHSL2, KCTD20, STX12, APOL3, RPL36, PLEKHM1, ANXA1, KIAA0513, RAB11FIP1, CD44, CCDC69, FAR1, TKT, CHD1, MDFIC, ATP2B4, NACC2, MVP, MAP3K1, COTL1, STAT1, SERINC5, SLC22A15, DECR1, HSPA8, PRELID1, TPR, NIBAN2, CRTC3, CHST15, HBB, SLC46A2, FCGR2B, IFNAR2, GAS7, CARD16, BMAL1, RESF1, CDK14, GSTP1, BCL6, TNFAIP8, EMILIN2, KLHL2, SCO2, GFOD1, DDX21, LFNG, DIAPH1, GMFG, RIPOR2, ADGRE3, SASH1, COX7C, TMEM164, ACSL1, GCNT1, RPL8, MXI1, SULT1B1, IFITM2, L3MBTL3, RHOG, ARHGEF3, RPS12, LILRA5, PHF21A, TUBA1A, CNN2, CDC42EP3, KSR1, SLC12A6, MYD88, RNF144B, GIMAP7, RASA2, RNF149, CDYL2, ADGRE2, AP1S2, ZFAND5, UTRN, MCL1, SERPINA1, GALNT7, ADD3, TJP2, FGD3, IQGAP1, AGPAT4, EIF4G2, NAMPT, CALCOCO2, IL15, LDLRAD3, RPS14, LYST, TMTC2, BTN3A1, DOK3, EFHD2, CEP85L, CPT1A, APOBEC3A, ANXA6, PDLIM5, IFITM3, PTPN12, SLC2A6, SYTL1, TAGLN2, USP25, ARSG, CFP, FMNL1, OAZ1, ARAP2, PPP2R5A, RTN3, P2RX1, SNED1, ATP2B1, ATAD2B, CAMKK2, FGD6, CCDC170, COX4I1, TSC22D1, SEPTIN7, ASAP1, LILRB3, EHBP1L1, PAPSS2, SULF2, ADGRE1, SLC20A1, PHACTR2, DOCK5, MIDN, LGALS2, CBFA2T3, PID1, LIPN, STAT6, RPS28, SMARCD3, ICAM3, APOBR, MAPKAPK3, IQSEC1, SELENOW, HSP90AB1, TPM4, DYSF, EHD1, CASP4, SH2D3C, LRRC25, APLP2, DPYD, TNFSF13B, MXD1, EIF3K, TRAF3IP3, RYBP, DOK2, PXK, ZNF217, SGMS2, VCL, DNAJA1, APP, STX11, TES, S100A9, HSP90AA1, IPMK, SLC31A2, CR1, BIRC3, DGKG, F13A1, TUT7, S100A6, LTA4H, RPS13, DAPK1, PCNX1, ZBTB7A, LRRFIP1, HLA-C, LRRK2, DAPP1, S1PR4, USP15, ABLIM1, NFKB1, KLF13, SIPA1L3, SPTBN1, GSTK1, MAFB, TYK2, LTB, IRAK3, SEMA4A, PXN, ABCC1, CD93, PTGDS, UBR2, MS4A4E, EEF1D, BID, SLCO3A1, PFKFB4, MOB3B, MOB3A, TAPBP, IL10RA, JAML, CSGALNACT2, PLEC, VAV2, NIN, SPI1, RAP1B, SEMA4B, OSBPL8, SH3BP5, ZDHHC7, RPL38, RAB37, VDR, MBOAT1, SH3BP2, ZMIZ1, TSC22D3, SLC16A6, ATP5ME, STK17B, TMPO, MAP2K3, MICAL2, TMEM131L, ATG3, ATP10A, MAPK14, FLNA, KCNE1, MCTP1, LGALS1, PLAUR, CAST, CYTH1, CFL1, TGFBI, RPS9, FLVCR2, CDKN1C, PIP4K2A, DHRS7B, RAB27A, ABTB3, CD52, HCK, RPL37A, MTM1, NT5C2, CD55, TENT5A, ACTG1, NOP53, FRY, SCIMP, SLC11A1, AHR, SLC25A40, PLAC8, PDK4, CLEC4E, STK40, CTSS, SRD5A1, TTYH3, NEDD9, RPS27A, GRK2, CAPN2, HIPK2, CD244, SELL, AGO2, ADGRE5, NDE1, RPL35A, SIDT2, TBC1D10C, COX6B1, RPS11, RASSF3, APOL6, PCMT1, MCU, NAAA, ITGAL, PAK2, CYRIA, MEGF9, LYZ, TIMP1, ECE1, CPNE8, EDF1, RPS26, LRRFIP2, ZNF516, FNBP1, ARRB1, RGS2, SBNO2, SPOPL, PSME2, PLBD1, OSBPL5, SEPTIN9, STAT2, NADK, TRIM14, TMEM71, PPM1L, IRF1, SMCHD1, HLA-B, CLIC1, LIMD1, CDA, CEMIP2, SIK3, SH3BGRL3, EAF2, CD300E, ARHGDIA, BAZ1A, LATS2, RCOR1, VCAN, MPEG1, HINT1, SLC43A2, HK3, SNAPC3, ATP5F1E, AFF3, COX5B, MCTP2, TBC1D8, PFN1, NLRP1, CEBPD, RAP1GAP2, DRAM1, CYFIP2, PSTPIP2, IGF2BP2, ANP32B, SYNE3, RARA, SUN2, STK39, SHKBP1, ACAP1, STIM1, CARS2, FOXP1, CLMN, BTN3A2, MAP3K3, SLC24A4, SNTB1, CSTA, MS4A6A, CLIP4, HPCAL1, CD48, LILRB2, KIAA1958, DUSP1, FOSL2, FNDC3B, EIF4E3, FBXW7, NLRP12, PRR5L, POU2F2, RXRA, FGR, PSTPIP1, CD36, AHCYL2, SPG11, UBE2D1, GNS, RP2, MEFV, AGTRAP, CRISPLD2, VSTM1, FRMD3, SLC25A6, DGKD, TNFSF10, PRKCB, VASP, EMP3, RPLP2, INIP, CPPED1, SAMHD1, FAM110A, PAM, LILRA1, ACP3, CFD, HIPK3, LCP1, SOD1, B4GALT5, RASSF2, PFDN5, STXBP2, PHF20L1, SVIL, METRNL, TMEM170B, SCLT1, COP1, LY6E, GRK6, TBL1X, FAM107B, RTN1, MBOAT7, MYO1G, IFI30, FBXL5, SLC36A4, XYLT1, HRH2, HIVEP2, INPP5A, UBXN11, FGL2, TMTC1, MSN, BCL2A1, VIM, PLXNB2, ZDHHC20, RACK1, RFTN1, GUK1, NOD2, STK10, CCDC88C, ELF4, PKM, AGPAT3, DPEP2, EZR, PIGX, HLA-A, FAU, AGFG1, P2RY8, ADAM19, AP2A1, TCIRG1, DRAP1, MBD2, TMEM154, IMPDH1, CASP1, PTGIR, NLRC4, ITGA4, C5AR1, ATG16L2, CD47, NBEAL2, TLE4, SIRPB2, PTMA, PTPN1, IL10RB, TMSB10, PSMB9, RPS15, GAPDH, NOTCH2, RAB8B, CEP135, KYNU, BTG1, JARID2, CERS6, CREB5, PLXNC1, RASGRP2, ZYX, S100A8, DNMBP, PILRA, UBE2R2, HLA-F, TYMP, KCNAB2, TXNIP, GLT1D1, DMXL2, IL27RA, AQP9, KDM1B, CAT, ERN1, NFAM1, EIF1, ALDOA, USP32, ACTN4, SSBP3, RAC2, YWHAZ, ANO6, DUSP6, RELT, IGF2R, INSR, NFKBIZ, AHNAK, GBP2, FCN1, PSME1, VAV3, PTPN6, VNN2, SLC6A6, SECTM1, MCUB, MPP7, SNX10, THEMIS2, GNG2, KIF13A, YWHAB, USP3, CALHM6, PIK3CB, LPGAT1, SUSD1, SIRPB1, DICER1, PELI2, ABCA7, APBB3, NLRC5, PSMB8, TNFAIP2, CHD3, NAA38, MTPN, DENND1A

Column: NIHMS2099510-supplement-3.xlsx-DLAM_gene_sets-Unnamed_62
Genes (462): IRS2, ZKSCAN1, ALPK1, NUDT3, HRH2, CYFIP1, TAF1D, MICAL1, RNPC3, NIPBL, ATP6V0A1, SENP6, ELMO1, ATG16L2, BRWD1, ADCY7, SLC1A3, LPP, LRP1, SREK1, PCSK7, ARHGAP22, ERICH1, CCDC88A, AAK1, SRGAP3, ATXN7, RRBP1, STK4, TNFRSF1B, UPF2, SHTN1, CTTNBP2, ANKRD12, MLLT6, STX7, FNBP4, SF1, SON, PLXDC2, SLC4A7, TTC3, SLC12A9, ABR, APBB1IP, IFI16, SYT17, NKTR, CHD2, RASSF8, PUM3, MS4A7, SUSD6, PCF11, SRGAP1, MED13L, SYNDIG1, NPIPB5, RYR1, ARHGAP26, LRRK2, SLC39A10, BIN2, TFEC, KIDINS220, SKAP2, TNRC6B, GRAMD1A, SFMBT2, KMT2C, ARAP1, BCLAF1, CHD7, SPTLC2, TGFBR1, CEP170, FMNL1, ST6GAL1, PRMT2, STAT6, PABPN1, JMJD1C, RESF1, SRRM2, RUFY3, SHPRH, CD93, TMC6, CDC42SE1, ZFP36L2, FUS, ITGAX, TRPM2, NEMF, TGFB1, CLEC7A, MBNL1, LENG8, TMEM106A, UBE2G2, FGD4, PNN, CELF1, TLR2, SETD5, SRGAP2, ARHGAP24, TCF25, REL, PHC3, CCDC144A, MERTK, GAK, MLXIP, RNF166, SRSF11, SETX, SLC11A1, SOCS6, SLC2A5, TLN2, ARHGEF1, TBC1D2B, PARP14, ITPR2, DOCK10, HNRNPDL, RBM25, PIK3R1, USP53, ESF1, CYTH4, TLE4, BDP1, DENND3, MPHOSPH8, TIAM1, SNRNP70, KDM2A, PRRC2C, GRK2, TUT4, KMT2E, CACNB4, DST, CDK11A, HELZ, TET2, BIRC6, ATAD2B, QKI, FCHSD2, U2SURP, P2RX7, CEBPA, EVL, ETS2, DOCK8, ATXN2, SDCCAG8, KCNMA1, TRIM56, TYMP, EPB41L2, LHFPL2, BIN1, MKNK1, GOLGA4, ADAM10, KCNK6, SNX29, BCL6, PBRM1, IL18, SCAF11, ADAP2, KDM5A, RNF149, DISC1, TUT7, PALD1, POLR2J3, DDX5, ZFHX3, MGAT4A, CCNL1, PNISR, ZBTB7A, RBM26, FOXN3, GOLGB1, EML4, CD84, C3, RGS12, ZNF292, ELL2, EIF4G3, INPP5D, IPCEF1, PLEKHO1, ZDHHC21, GCC2, PRAM1, KMT2A, ITSN2, BPTF, BMP2K, WDFY3, BLNK, CEP350, FKBP15, SEL1L, TLR5, GPATCH2L, SKI, PDGFB, RNF213, IRAK3, ZFYVE16, CNTRL, MEF2C, GIT2, ADORA3, ARID1B, ADAM28, ASH1L, MAP3K2, TLR6, TGFBR2, SIRPA, SRGAP2C, DIAPH2, CSF1R, COLGALT1, MAF, SIGLEC10, TCF4, VASH1, SEMA4D, TMT1A, ITPRIPL2, PRP4K, ARHGAP4, PCM1, NUFIP2, FGD2, TMEM119, GTF2I, RIF1, PLXND1, GLS, ANKRD44, ZFC3H1, BLTP1, STX16, AGO3, POGZ, NFIC, LYST, ZNF117, CPED1, CPEB4, ARHGAP45, PKN2, PAXBP1, SPATA13, UTRN, STAT3, RBM33, EHBP1L1, NAV3, PREX1, PHIP, PLCB2, IKZF1, DICER1, ZMAT3, ZNF638, PPP6R2, MAML2, TMC8, MCF2L, PTPRE, LUC7L3, BACH1, AKNA, LPCAT2, MAFG, KCTD12, SORL1, NRIP1, KHDRBS3, SUGP2, RUNX1, JAK3, ACIN1, IL1B, LTBR, CHD9, ANKRD13D, ARGLU1, SH3TC1, MDM4, TNRC18, PTPRC, ANKRD11, SERPINB9, SFPQ, HERC4, SLC25A37, VPS13C, TTC14, USP34, LRRK1, DDX21, SSH2, NSD1, MAP4K4, ARHGAP27, PAG1, MXD4, USP15, P2RY12, SPECC1, ZFP36L1, SP110, IL13RA1, SIPA1L2, CTTNBP2NL, SKIL, WDR70, PURA, TBC1D22A, IKBKB, LPAR6, FYB1, POU2F2, TRIM22, KANSL1, GATAD1, SLC9A9, RASSF4, HCLS1, SRGAP2B, MBP, INTS6, ARHGAP21, FMNL3, MEF2A, C6orf62, MARK3, SETD2, MRC2, AP1B1, ANKRD36, CARD8, GON4L, MIS18BP1, SH3BP2, HP1BP3, IL6ST, CIITA, BAZ2B, GRID2, PIM1, EP300, HEATR5B, TXNIP, SMAP2, RHBDF2, IL10RA, NCOA3, MLXIPL, NUMB, CEBPB, TRIP11, SLA, CREBRF, FRMD4A, SPRED1, ZMYM2, ZRANB2, GAB3, NCKAP1L, SIGLEC8, CACNA1A, BHLHE41, WASHC4, SP100, PYGL, ENTPD1, TSPAN14, WSB1, SPEN, HNRNPA3, BOD1L1, SLC11A2, SCAPER, PCNX2, BTAF1, USP4, AKAP9, CSF3R, FAM133B, SIPA1, RBM6, IL4R, PRRC2B, GOLGA8A, PICALM, NCK2, PTAFR, ATRX, N4BP2L2, IL17RA, WNK1, SSH1, PRPF38B, CWF19L2, MYO1F, PARVG, RERE, CCDC88B, ITGAM, MYO9B, ARRB2, CELF2, NOL8, ADGRG1, XAF1, SNX13, ATP8B4, ZNF280D, TAL1, SIRAL2, LILRB1, ACSL1, AKAP13, SLCO2B1, DELE1, BRD4, MAVS, NABP1, SMG1, SLC8A1, OGFRL1, ARHGAP25, PRR14L, MYCBP2, PHF3, NCOR2, ZMAT1, STAB1, HERC2, TRIM38, FKBP5, ZNG1E, BRD10, ANKRD36C, ARHGAP12, TNRC6A

Column: NIHMS2099510-supplement-3.xlsx-DLAM_gene_sets-Unnamed_63
Genes (79): HSPA5, MANF, SPCS1, CTSB, SLC2A5, CD99, LAP3, A2M, SDF2L1, CYTH4, TMEM176A, FCGR1A, RSRP1, DHRS9, YWHAH, APBB1IP, CYFIP1, SKAP2, CD302, PTAFR, APOC2, GABARAP, BIN1, PTPRC, HTRA1, SIGLEC8, MRC1, HSP90B1, TGOLN2, SELPLG, CXCL16, ADORA3, CYTL1, LST1, CLEC7A, KCNMB1, CSF1R, CLEC9A, PDIA3, PPIB, SPCS2, CKLF, BLNK, HCLS1, IL1B, IGSF6, CEBPB, PDIA6, C1orf162, CYBB, SERPINB9, PLTP, IFI16, P2RY13, RB1, TPM3, AXL, LYVE1, KRTCAP2, TYMP, CALR, CX3CR1, GSN, TMEM119, COX17, HAMP, ARRB2, C3, CD4, PTPRE, BHLHE41, LPCAT2, CTSZ, EBI3, P2RY12, C12orf75, SIGLEC10, TMIGD3, CD37

Column: NIHMS2099510-supplement-3.xlsx-DLAM_gene_sets-Unnamed_64
Genes (56): C1orf56, SIGLEC8, BHLHE41, GSN, GABARAP, CSF3R, ELMO1, CSF2RA, BLNK, BCO2, LPAR6, SRSF5, KCNMB1, SERPINB9, CDC42SE1, YPEL3, PTAFR, SMIM26, HCLS1, ZFP36L2, CX3CR1, C1orf162, TYMP, P2RY13, LST1, TXNIP, GNLY, PET100, HTRA1, APOC2, ARHGAP24, SRGAP2B, SLC2A5, LPCAT2, P2RY12, ADORA3, TMEM119, CLEC7A, CEBPB, COX17, C3, CLEC9A, ENTPD1, FOXN3, RSRP1, IL13RA1, HNRNPH1, CSF1R, STK4, RCSD1, CYTH4, SELPLG, ARRB2, A2M, MEF2C, KRTCAP2

Column: NIHMS2099510-supplement-3.xlsx-DLAM_gene_sets-Unnamed_65
Genes (187): LY86, CTSZ, S100A8, SMDT1, CAPZB, CREG1, RWDD1, RAC1, ARPC2, UQCRB, PPIB, YWHAH, HSPA5, BRK1, DAD1, GABARAP, REX1BD, SCAMP2, CHCHD10, EIF3H, TMEM50A, CIAO2B, SLIRP, SSR4, ARPC3, CYTL1, KRTCAP2, RNASE6, NDUFA1, GPX4, PDIA6, FKBP1A, NDUFB3, EIF1, NAA20, RABAC1, NINJ1, MICOS13, PSENEN, COX4I1, NDUFA3, CLIC1, COX17, ALKBH7, HTRA1, PFN1, EBI3, GPX1, CKLF, CLTA, BRI3, BLOC1S1, TMEM176A, GDI2, ACTB, RTN4, COTL1, MYL6, C1orf162, NPC2, SPCS2, FKBP2, SDF2L1, PRDX1, OSTC, ATP6V1F, UXT, ASAH1, ERP29, SFT2D1, WDR83OS, HCST, SNX3, SEC11A, PSME1, PSME2, LAMTOR1, CD81, PFDN5, RGS10, MPC2, EEF1B2, UCP2, ATP5MK, TMEM256, OSTF1, NDUFC1, GSN, EDF1, NDUFA13, CTSH, HLA-DPA1, LAMTOR2, DRAP1, ARLN, MANF, S100A9, NDUFB2, LYVE1, CXCL16, MYDGF, FIS1, CEBPB, PABPC1, EIF3E, ATP5F1D, PPA1, GSTO1, UFC1, OAZ1, SSR2, TYROBP, HAMP, GYPC, GLRX, CD59, CD99, ATRAID, CTSS, LST1, ATP5ME, NDUFB1, ARHGDIB, SH3BGRL, CFD, GABARAPL2, APOC2, ARPC1B, AIF1, MICOS10, SPCS1, RNF181, EEF1A1, GIMAP4, ATP5F1E, MYL12A, GMFG, TMEM230, IFITM3, RSL24D1, YWHAB, HLA-DQA2, ARRB2, RHOA, TYMP, UQCR11, FAU, SMIM26, NOP53, LAP3, UBA52, AXL, CD37, CD163, ST13, EVI2B, C1orf54, COX5B, ARL6IP4, SELENOF, TOMM7, RAB5C, PGK1, COX6B1, NDUFB4, ROMO1, TMEM219, RB1, CHCHD2, COMT, CALM2, TMIGD3, C12orf75, CALR, PDIA3, GPSM3, CDC42, CLEC9A, SSR3, FCER1G, NSA2, HCLS1, NAA38, AKR1B1, ATP5PD, TPM3, SERP1

Column: NIHMS2099510-supplement-3.xlsx-DLAM_gene_sets-Unnamed_66
Genes (210): TMEM119, USP15, CD81, DPYSL2, TLR5, DOCK4, A2M, IL13RA1, NABP1, TMT1A, TCF25, SP100, DIAPH2, PTPRC, DOCK2, TGFB1, SEMA4D, TLN2, IL6ST, TBC1D2B, NRIP1, PARVG, TIMP2, CD84, TLR2, DOCK10, IPCEF1, TGFBR2, CDC42SE1, AKAP13, ZFP36L2, BMP2K, FOXN3, SEL1L, TRIM22, ADAP2, TYMP, CTSZ, CSGALNACT1, DOCK8, MRC1, MAP3K2, PDGFB, ADAM10, PAXBP1, R3HDM2, RASSF4, KHDRBS3, SIGLEC10, SLC2A5, TNFRSF1B, CPED1, PTPRE, SHTN1, SIRPA, CSF1R, IKZF1, ACSL1, ARGLU1, AP1B1, TLN1, HRH2, IL18, ADGRG1, IRS2, C3, SKIL, NUMB, ADORA3, PREX1, CTTNBP2NL, PPP6R2, USP53, TLR7, LYVE1, SLC1A3, ELMO1, ZNF106, ST6GAL1, PICALM, CD163, MS4A7, GATAD1, SOCS6, RNF149, CEP170, EML4, SUSD6, ARRB2, NCK2, SPTLC2, FYB1, TGFBR1, ZNG1E, MEF2A, RRBP1, GRID2, ST8SIA4, SRSF5, SIGLEC8, OGFRL1, CYTH4, PYGL, P2RY13, WASHC4, BHLHE41, ATP6V0A1, TNFAIP2, STAT3, ITGAX, P2RY12, CLEC7A, DDX5, FCHSD2, PNN, GPR155, SLC8A1, N4BP2L2, NCKAP1L, RASSF8, PIK3R1, MBP, PIM1, RERE, KCNMA1, MEF2C, DDX39B, SERPINB9, PARP14, NCOR2, SAMHD1, SKAP2, CX3CR1, RB1, SLA, CD4, CSF3R, NAV3, AAK1, SNX29, ARHGAP25, TXNIP, GLS, CHD9, ARHGAP12, TFEC, SLC9A9, SRGAP3, PLXDC2, COLGALT1, PTAFR, ZRANB2, APBB1IP, SIRAL2, CYFIP1, TGOLN2, KCTD12, CD93, LPCAT2, LHFPL2, ALOX5, STK4, FNBP4, MGAT4A, BACH1, NSD1, ETS2, ENTPD1, MARCKS, SPRED1, PKN2, SMAP2, SLCO2B1, CYBB, RBM6, IFI16, CWF19L2, MAML2, HMOX1, DAB2, TBC1D22A, CEBPB, BLNK, HCLS1, PRMT2, ARHGAP26, CTTNBP2, ITGAM, SRGAP2B, SF1, MERTK, DELE1, WSB1, TPM3, EPB41L2, HERC2, CPEB4, CEBPA, SRGAP2C, IL10RA, QKI, LRP1, SCAF11, FMNL1, RSRP1, GNB4, BIN1, ARHGAP24, GSN, LTBR

Column: NIHMS2099510-supplement-3.xlsx-DLAM_gene_sets-Unnamed_67
Genes (636): TNFAIP2, RHOQ, TCF4, PTPRE, TTC17, ZFC3H1, XPO1, CACNA1A, UBE2G2, TLR6, ADAM28, SF1, RNF216, TAF1D, EHBP1L1, ATF7IP, SPATA6, FMNL1, SRGAP2B, TLR1, STX16, CHD2, CPED1, SPG11, IKBKB, BMP2K, FCHSD2, ADCY7, ZNF397, PUM3, IL6R, TACC1, HNRNPA3, SRRM2, PILRB, PNN, KMT2A, PTPRC, DDX60L, PCSK7, MIS18BP1, SEL1L, FAM135A, RIF1, LUC7L3, SPTLC2, SREK1, DELE1, IL10RA, CCDC88A, RC3H1, ATG16L2, CDC42SE1, ATM, TRIM22, CYLD, DENND3, PELI1, GSAP, CTTNBP2NL, TAOK1, DMTF1, DICER1, PARVG, PHC3, TMEM106A, KLF6, DST, CCNL1, FMN1, ALPK1, DNAJC13, POLR2J3, MSL1, GOLGA4, ELMO1, MARK3, IRAK3, AKAP10, GAB3, SMG1, FKBP5, MYCBP2, NLRP1, DOCK4, ETS2, CD93, ZBTB7A, MGAT4A, RNF149, NFATC2IP, FAM120A, NABP1, STAB1, GPATCH2L, NSD3, PCM1, ARHGAP26, GATAD1, NCOA3, SH3TC1, MXD4, LYST, ITPR2, PRRC2C, PARP14, EML4, RBM26, SRGAP2C, IL13RA1, EP300, SRGAP2, RTTN, SMCHD1, LENG8, SAFB2, PHIP, USP53, NAIP, CD84, PBRM1, GPCPD1, ABCC4, TXNIP, PTAFR, BAZ2B, PRR14L, KCTD12, ST8SIA4, BPTF, SLCO2B1, VPS13C, BIN2, MBNL1, TUT7, ZRANB2, UTRN, ZKSCAN1, PRMT2, HP1BP3, ARID1A, IRF8, KIDINS220, ANKRD44, IL6ST, NSD1, MAP3K2, SUGP2, ARHGAP21, AKAP13, TLR4, BACH1, CSF1R, IKZF1, CYTH4, SDCCAG8, KMT2E, FNBP4, MDM4, NPEPPS, MEF2C, FUS, LAT2, BCLAF1, SLC11A2, SLC15A2, PHF3, SMARCA2, ZNF431, ALOX5, SETD5, ARHGAP4, HERC2, ZBTB37, KAT6A, PCNX2, DISC1, DOCK8, HELZ, TRIP11, ZNF117, VASH1, MRC2, MYSM1, LPP, DENND11, GTF2I, TRIP12, TANC2, ADGRG1, ADORA3, RNF213, GNAQ, KCNQ3, TRIM38, MAFG, SPEN, AP1B1, DIP2A, PREX1, BHLHE41, IL18, RSRP1, MAVS, RGS12, TNRC18, ANKRD11, HNRNPH1, CEBPA, ZNG1A, GCC2, NAGK, SLC25A37, ZNF207, SLF2, CTBP2, DENND4A, ITPRIPL2, NUFIP2, ADAP2, ELL2, KCNK6, CCDC88B, BRD10, RRBP1, TAL1, SF3B1, CHD1, TBC1D22A, TGFBR2, GLS, SCAPER, GON4L, SLC39A10, STX7, MRC1, TBC1D12, FMNL3, KANSL1, GIT2, MS4A7, ACIN1, ENTPD1, RAPGEF1, CFLAR, SIPA1, STAT3, TNRC6A, PAG1, SON, ZNF91, SRGAP3, AAK1, ZNF655, MGAT1, ZNG1E, MKLN1, ZNF652, RALGAPA1, STAT6, KLHL6, AKNA, LDLRAD4, LRP1, MACF1, OGA, FRMD4A, SRSF11, PAXBP1, GOLGB1, CDK11A, FAM111A, HCLS1, CMKLR1, SIRAL2, SETX, MYO1F, PPP6R2, DDX39B, MYO9B, ZMYND8, GRK2, TMOD2, PCF11, PKN2, LRRK2, SAMHD1, ARGLU1, LHFPL2, ME2, PFKFB3, ZMAT1, RASSF8, SMAD2, TRPM7, ARID1B, APBB1IP, PLXND1, PURA, MICAL1, MAF, POU2F2, ARHGEF1, TET2, EIF4G3, TBC1D2B, KDM2A, NAV3, FAM149A, CHD7, LNPEP, SMAP2, WDR26, SHTN1, SLC4A7, CSGALNACT1, SKI, P2RY12, XAF1, BRWD1, WDFY2, CARD8, PDGFB, MLXIP, LILRB1, LPIN2, SENP6, EVL, TLN2, NEMF, SHPRH, GOLGA8A, HNRNPDL, SSH2, PRKD3, JAK2, RUNX2, MLXIPL, SIRPA, SMC5, TLR10, MBD5, CEP170, FOXN3, ZDHHC21, KHDRBS3, RBM6, SPRED1, CLEC7A, BTBD7, PLCG2, WNT5A, AFF1, LTBR, RBM33, LUC7L, CSF3R, STK4, CCNL2, PICALM, IRS2, YTHDC2, SPECC1, ABR, ZFP36L2, CELF2, SORL1, SLC2A5, TIAM1, SSH1, PTPN2, TMC6, TFEC, TMEM259, TSPAN14, MEF2A, GRAMD1A, SETD2, RNF166, ATRX, FRMD4B, CACNB4, PLXDC2, SP100, KDM5A, NUMB, PHF20L1, AGO3, ATP2C1, TGFBR1, ZFP36L1, REL, IL4R, IFI16, FAM133B, CPEB4, RESF1, TLR5, RBM12B, ATP6V0A1, RYR1, SLC11A1, CREBRF, DDX5, RBM5, SKAP2, ITGAX, ELK4, SFMBT2, ARHGAP45, PIM1, AKAP11, BLTP1, MKNK1, ACAP2, KCTD7, USP15, LONP2, PHC2, SIPA1L2, MCF2L, RERE, PALD1, HEATR5B, QKI, TTC3, TMT1A, ZNF292, POGZ, SUSD6, ANKRD36, SH3BP2, ZNF638, SECISBP2, KIAA0930, ATXN7, SCAF11, ITGAM, GRID2, MED13L, SERPINB9, DIP2B, CCDC144A, DIAPH2, TRIM56, TRIO, ZNF791, INTS6, UBN2, FKBP15, AKAP9, ZMYM2, SRGAP1, POLK, GRK3, RBM25, BDP1, ARRB2, SENP7, MPHOSPH8, NOL8, ZMAT3, LPAR6, IRF3, MLLT6, FGD4, BIRC6, ANKRD13D, LYVE1, PABPN1, NCKAP1L, ZNF280D, CDK12, RNPC3, PRP4K, TMEM119, HAPSTR1, ARHGAP27, U2SURP, SIGLEC8, WSB1, MAP4K4, SNX29, BRD4, ZFHX3, ATP8B4, CYFIP1, PNISR, MTHFR, NFIC, RUNX1, GPR155, ZNF451, ARHGAP22, BLNK, SNRNP70, TNRC6B, PTPRJ, PRRC2B, ZEB2, GPRIN3, ITSN2, OXR1, EPB41L2, ANKRD12, ZFYVE16, WASHC4, PTAR1, PIK3R1, TRPM2, SLC9A9, CNTRL, BOD1L1, ATXN2, ADAM10, R3HDM2, PYGL, DDX17, JAK3, OGFRL1, PRKAG2, ADGRE2, EWSR1, IL17RA, WDR70, RHBDF2, DOCK10, SP110, MON2, NKTR, SPATA13, N4BP2L2, CTTNBP2, P2RX7, NIPBL, RBM39, SFT2D2, SYNDIG1, TMC8, SKIL, ARHGAP24, NASP, WIPF1, SNX13, CWF19L2, SRSF5, PRAM1, KMT2C, COLGALT1, CTNND1, CIITA, NUMA1, WNK1, OGT, ARHGAP12, CEP350, PLCB2, EZH1, BCL6, SLC1A3, SIGLEC10, TNFRSF1B, TTC14, HERC4, PIAS2, CELF1, UPF2, NF1, ZNF106, ANKRD36C, SLC8A1, PTBP3, MOB1B, CDK6, PLXNB2, BTK, ARAP1, NUDT3, INPP5D, GNB4, JMJD1C, RBBP6, RUFY3, CHD9, CCNT2, SKIC3, ZBTB20, ATAD2B, ACSL1, MAML2, TUT4, C6orf62, RICTOR, IPCEF1, BIN1, NCK2, FYB1, RASSF4, FGD2, NPIPB5, ZSWIM6, NCOR2, NRIP1, WDFY3, SLC12A9, LPCAT2, BTAF1, MFSD1, ARHGAP25, USP34, TLR2, SYK, CBL, GAK, LCOR, SLA, SAP25, ASH1L, SOCS6, MBP, SFPQ, TCF25, PHYKPL, SYT17, BCO2, MERTK, HERC1, LRRK1, ERICH1, KCNMA1, PDK1, CYBC1, ST6GAL1, DOCK2, SEMA4D, PRPF38B

Column: NIHMS2099510-supplement-3.xlsx-DLAM_gene_sets-Unnamed_68
Genes (225): CEP170, CREBRF, ELMO1, H2AC6, AAK1, GLS, GPBP1, AKAP9, CWF19L2, ACIN1, HMOX1, PRDM1, PPP1R15A, SPEN, FMNL1, PDK4, STK4, TLE4, TANC2, ERICH1, HERC2, MYO9B, CPED1, KANSL1, MPHOSPH8, LRRK2, NIPBL, TUT7, SLC25A37, RBM33, CLEC7A, ITSN2, GRID2, HSPA1B, SLC2A3, PLCG2, ZNF292, IFI30, PNISR, TBC1D2B, PDGFB, RHBDF2, SLC5A3, PHF3, MGAT1, RGS16, BDP1, HSP90AB1, NUFIP2, PRRC2C, HSPA6, GOLGA4, POGZ, NUMB, ZNF638, HCLS1, HSPE1, SOD2, BOD1L1, ARHGAP24, PREX1, MAML2, TET2, IRS2, TRA2B, CTTNBP2, DNAJA4, PHACTR1, USP36, RBM25, JUN, TCF25, H1-3, SIRAL2, HSPD1, ASH1L, MYO1F, FYB1, JUND, GLUL, STAT3, SAT1, NKTR, HP1BP3, PAXBP1, RBM6, CSF3R, USP15, SLC11A1, CHD2, GOLGA8A, CHD7, ARAP1, ANKRD12, TBC1D22A, EPB41L2, SPECC1, MORC3, UGCG, TCF4, ADCY7, SGK1, SERPINH1, FGD4, ATRX, PHC3, IL10RA, P2RX7, ELL2, KCNMA1, SLC38A2, CCNL1, TUT4, CHORDC1, AFF4, MAT2A, ACSL1, ATP2C1, ZFP36L2, IER3, TRIM22, GON4L, GOLGB1, BLTP1, RANBP2, H2BC21, IFRD1, TXNIP, HIF1A, PCM1, FAM133B, IL1B, UPF2, PER1, DNAJB4, HSP90AA1, FAM13A, SMAP2, KMT2E, CACYBP, PHIP, PIK3IP1, ZMYM2, PARVG, LPAR6, PFKFB3, SLC1A3, REL, SIGLEC8, ATP6V0A1, P4HA1, DNAJB1, RICTOR, IER5, OTUD1, CCDC144A, AKAP13, XPO1, ARGLU1, PCF11, DDX3X, HNRNPH1, WSB1, CPEB4, CLK1, CNTRL, TNFRSF1B, PAPOLG, AMD1, TCEAL9, MBP, CHD1, SKIL, SERPINE1, DOCK10, ANKRD36C, RAPGEF1, SRSF7, HERC4, VEGFA, CDK11A, HNRNPDL, HSPA1A, PPP1R10, KLHL6, PDK1, HSPB1, H2BC15, BAG3, PCNX2, ARRDC2, INTS6, SF1, VMP1, NAMPT, RGS12, FKBP4, MIS18BP1, HNRNPU, BCL6, TENT5A, ANKRD11, BTG2, DISC1, SNX29, ARID1B, RNMT, TAF1D, MAP3K2, JMJD1C, PTPRC, PRKAG2, ZDHHC21, CTTNBP2NL, RERE, H2BC5, CDKN1A, ITGAX, H2BC18, CDC42SE1, GCC2, TFRC, KDM2A, GNA13, HSPH1

Column: NIHMS2099510-supplement-3.xlsx-DLAM_gene_sets-Unnamed_69
Genes (132): GADD45B, HILPDA, C1orf162, SELENOK, ZFP36, IER3, TCEAL9, MIF, LYZ, SOCS3, FOSB, CXCL16, IER5, HSPE1, H2BC21, NUPR1, CYCS, P4HA1, DDIT4, IER2, CD163, CDKN1A, HSPA5, HERPUD1, HSPB1, MGAT1, PABPC1, PGK1, CCL3, CXCL8, UBC, ANKRD37, CCL2, PIK3IP1, NFIL3, CD83, RHOB, S100A4, ATF3, SLC2A3, TSC22D3, CCL4, NR4A1, TNFRSF1B, CCL3L3, VMP1, CH25H, HIF1A, GLUL, HLA-DPA1, SGK1, JUND, NR4A2, MAP3K8, HSP90AB1, UGCG, RSL24D1, HMOX1, FOS, HSPA1B, CLEC7A, H1-3, CHMP1B, TENT5A, HLA-DRA, KCNMA1, PPA1, JUN, CEBPD, MAT2A, C5AR1, TFRC, BTG1, PPP1R15A, OTUD1, KLF6, CD69, H2AC25, SEC11A, PFKFB3, ADM, BCAS2, CCL4L2, HLA-DQA1, SERPINE1, SRGN, LDHA, DUSP1, DUSP2, HSPA6, IFRD1, HSPA1A, MCL1, RGS16, JUNB, IFI30, BTG2, NAMPT, RGS1, HSPA8, HLA-DRB1, G0S2, PNRC1, PLIN2, H2BC18, VEGFA, ID2, H3-3B, PLAUR, RGS2, SAT1, DNAJB1, NFKBID, H1-2, GABARAPL1, CREM, INSIG1, GNA13, SDCBP, ARLN, RAB20, CXCR4, SLC3A2, MT2A, ZNF331, BASP1, HLA-DQB1, CD37, GPR183, FTH1, IL1B, PER1

Column: NIHMS2099510-supplement-3.xlsx-DLAM_gene_sets-Unnamed_70
Genes (332): COTL1, SNX3, UQCR10, COX7B, FTH1, UCP2, YPEL3, HTRA1, RTF2, APRT, NDUFB4, RNASE1, C1orf162, TMEM14C, HCST, CORO1A, TMEM9B, SDF2L1, TMEM50A, OAZ1, KRTCAP2, TIMP1, SMDT1, PYCARD, COPS9, ARPC4, EIF5A, SPCS1, NDUFB5, ANXA5, GPX1, CLEC9A, TOMM20, CD99, RWDD1, CTSS, TMEM147, RNASE2, SDCBP, MPC2, SERF2, CNPY3, SMAP2, TOMM7, NDUFA1, CALM1, TIMP2, BIN1, DDT, ATRAID, CKLF, PPA1, EEF2, TMEM256, RNF130, LGALS9, CDC42, UQCRB, UFC1, ATP5F1D, NDUFA2, FKBP2, LST1, RBX1, PSMB8, YWHAH, COX17, SMIM26, FAU, CALR, ARHGDIB, PPIB, TALDO1, RGS10, GNLY, FCGBP, ARLN, TMEM119, RAC1, NSA2, EIF3G, UQCR11, S100A9, CFL1, ARL2, SPI1, GLRX, BRI3, BLVRB, APOC1, RAB5C, HLA-DPA1, SERP1, GSN, YWHAB, CHMP2A, TMEM176A, ACTB, MYL6, EIF1, BTF3, SERPINB1, TMSB4X, IL13RA1, RSL24D1, NAA20, IFITM2, TMEM230, SLC25A6, CAP1, TGFB1, TLN1, PFDN2, NOP53, SUMO3, ARPC5, LAMTOR2, PSME2, TMA7, ARL6IP4, FKBP1A, ARPC2, VDAC1, ST13, TMIGD3, TMBIM6, WDR83OS, SELENOW, COX6B1, APOC2, JTB, SUB1, GPX4, ERP29, GNAS, MYL12B, GNG7, NINJ1, TRIR, GYPC, NDUFC1, BRK1, C3, FXYD5, B2M, TMEM219, ATP5MG, FCER1G, GNAI2, UBA52, ARPC3, TPT1, RHOG, DYNLRB1, ATP5PB, MICOS13, BST2, IFI6, EDF1, GUK1, NDUFB3, LAPTM5, MT2A, EIF3E, MGST3, OST4, MIF, SEC11A, HLA-DPB1, KRT10, NDUFB1, LAMTOR4, HAMP, MYL12A, LDHA, IFI27L2, GMFG, GTF3A, PGLS, PFN1, ATP5MF, UBL5, GSTO1, GABARAPL2, BBLN, LAMTOR5, NDUFB7, MORF4L1, ADORA3, ARRB2, CYTL1, COX6C, TYROBP, IGSF6, ATP5ME, PSME1, ALKBH7, EBI3, PLAAT3, UBXN1, PLAAT4, GPSM3, ATP6V0E1, SPCS2, PSMB3, TNFSF12, COPE, CAPG, C12orf75, LAMTOR1, CTSB, AKR1B1, CLTA, TRAPPC1, SCP2, CXCL16, NAA38, EEF1A1, BLOC1S1, ARPC1B, CLIC1, LY96, HIGD2A, NOP10, ALDOA, CARD16, ATP5PD, EIF3K, ATP6V1G1, GADD45GIP1, MANF, CIAO2B, CYFIP1, ATP5F1E, CD81, NDUFA3, SSR2, COX14, NENF, CDK2AP1, ATP5MK, PPP1CA, EMP3, NDUFA11, SSR4, COX7A2L, ADISSP, SH3BGRL3, CHCHD2, EEF1D, CSTA, FTL, ATOX1, AXL, CTSZ, EIF4B, COX5B, EEF1B2, EVI2B, SUPT4H1, OSTF1, CD37, NDUFS7, GDI2, MARCKS, SELENOK, GABARAP, SKP1, NPC2, CTSH, SELENOH, CEBPA, TMSB10, UXT, NACA, CFD, S100A8, NDUFB2, CAPZB, PFDN5, COMMD6, REX1BD, COX4I1, CD302, SELENOF, CSTB, SELENOT, SELENOP, ATP5MC2, MT1X, APOE, KGD4, SH3BGRL, C1orf54, RNF181, DRAP1, HCLS1, COX7C, PSENEN, DAD1, GHITM, S100A4, KCTD12, CALM2, AIF1, MICOS10, SLIRP, S100A11, CHCHD10, LY86, RABAC1, RHOA, SMS, NDUFA13, A2M, EIF3H, POMP, ATP6V1F, CD59, PET100, TSPO, CALHM6, ROMO1, FIS1, HMOX1, IFITM3, PLAC8, PRDX3, PRDX1, HLA-DQA1, PIH1D1, COMT

Column: NIHMS2099510-supplement-3.xlsx-DLAM_gene_sets-Unnamed_71
Genes (227): HLA-A, GLIPR1, LGMN, CFD, IGSF6, LAPTM5, ERP29, ASAH1, SELENOT, PPT1, CALR, HLA-C, HEXA, TMBIM4, CX3CR1, NDUFA13, ARL6IP5, RPN2, DNASE2, LMAN2, KRTCAP2, DPP7, PILRA, TECR, HLA-DMA, LTC4S, ARRB2, SYNGR2, TMCO1, ADORA3, SLC16A3, ATP6AP2, MS4A6A, SARAF, PRDX4, MYDGF, CSF2RA, TYMP, RNF13, RSRP1, CREG1, LAMP1, FCGR1A, TNFSF10, NINJ1, TNFRSF1A, OS9, TMEM147, RNF149, ALOX5AP, ATF6B, GRN, APLP2, HLA-DQB1, AXL, IL1B, VSIG4, VMP1, SLC3A2, HLA-DPA1, LRPAP1, HLA-E, APOC2, C1QA, LMBRD1, HLA-DRA, SCAMP2, SELPLG, NPC2, HLA-DRB1, CH25H, LPAR5, TMEM50A, FPR1, CTSH, HLA-DQA2, CTSC, CTSB, EMC7, HEXB, AKR1A1, H2BC21, LAMP2, BCAP31, TREM2, KDELR2, RABAC1, SERPINB9, MS4A4A, C1QB, CSF1R, P2RY13, HAMP, STOM, CTSA, PDIA3, CSF3R, SELENOF, GAS6, DEGS1, SELENOP, SSR4, TMEM109, FCGRT, SPINT2, TMEM119, SUSD3, VSIR, LY86, ATP6V0E1, CTSL, CD99, LAPTM4A, CYBA, TMEM9B, SCPEP1, CXCL16, CD86, MILR1, CD14, HSD17B11, TBXAS1, GPR34, RNASE2, PLD4, TMED2, KCNMB1, SIGLEC10, TMEM179B, ZFP36L2, CD37, TMED9, ARHGAP24, CD74, ITM2C, STING1, LPAR6, C3AR1, PTAFR, AOAH, CYBB, CD302, TMBIM6, SRSF5, GAL3ST4, FCGR3A, SPCS2, CD53, C1QC, TM6SF1, ZFP36, PPIB, CD164, BIN2, FOLR2, SDF2L1, OLFML3, SLC2A5, TMEM176B, PTGS1, C1orf54, C2, HLA-B, TMEM176A, CLEC7A, DHRS7, OTULINL, TMED10, HLA-DMB, CKLF, CD68, PLTP, B2M, CYTH4, HAVCR2, ATP6V0B, ARL6IP1, TMX1, EVI2A, APOE, MANF, P2RY12, CD59, HTRA1, EBI3, LY96, CD4, CPVL, SYPL1, ITGB2, A2M, WSB1, C1orf56, SERPINA1, CCL2, PLD3, BTG2, REEP5, RNF130, PSENEN, ATRAID, SERPINF1, TMEM59, CDK5RAP3, APMAP, C3, CTSS, PDIA6, DDOST, HLA-DQA1, IFNGR1, CNPY3, SFT2D1, DAD1, TIMP1, SPCS1, COMT, CD300A, SERPING1, LILRB4, PSAP, RNASET2, ITM2B, HSPA5, RNASE6, CD63, MGST2

Column: NIHMS2099510-supplement-3.xlsx-DLAM_gene_sets-Unnamed_72
Genes (89): GYPC, CTSB, MAFB, PADI2, MSR1, GLDN, DAB2, CTSL, MT2A, SOCS6, S100A4, ELOC, FABP5, LPL, SIRPA, ASAH1, LIMS1, SCIN, TREM2, CD84, RGCC, TALDO1, LGALS3, ANXA5, RAMP1, CTSD, DBI, CALR, GSN, CCL4, PRDX1, LIPA, ALCAM, RABAC1, CD63, NUPR1, SCARB2, BRI3, FTH1, SLC3A2, SH3BGRL3, UCP2, NPL, TGFB1, NAA20, APOE, ATP6V1F, FTL, FKBP2, DRAP1, LGALS1, PLA2G7, EMP3, SPP1, HTRA1, COX17, OLR1, GNAS, A2M, PLEK, TPM3, CD9, TYMP, CALM1, KCNMA1, GPNMB, CXCL16, C1orf54, GSTO1, LGALS9, ANXA2, NDUFC1, ACSL1, ROMO1, FNIP2, ITGAX, APOC2, MYO1E, DHRS9, S100A6, CAPG, GPX1, CEBPA, S100A11, CHI3L1, APOC1, GABARAP, SDCBP, CPM
